Source: Rummagene, which extracts columns of genes from supplementary tables. Genes are given as human symbols even where the study used another organism, and not in the table's order.

Genes (7): KIT, CCNA2, RUNX1, GAPDH, PIM1, ETV5, IL10RA
Column: mmc1.pdf-1-Target

Genes (904): SUDS3, PRRC2C, CNOT4, ZBTB37, KCNJ5, HELZ, TPK1, RASA2, RASA1, PDHX, TBC1D22B, GRIK1, CTTN, SCFD2, FOXC1, NXN, LYSMD4, RNF34, VPS4B, SNX33, PSME2, GPR171, TET2, PEX1, VSTM4, CCDC88A, MAP2K1, LCA5, UBE2E1, STON2, CCSER1, IL18, CES3, UST, ANO2, PSME4, ARMC7, ANKRD50, USP10, YY1AP1, SH2B2, GLG1, CAMKMT, CDCP1, GBE1, CIC, ZNF501, IFI44L, SLC35B4, CDKAL1, ANO6, TOR3A, DNASE1L3, PIK3C3, HTR2A, TMEM242, CYBA, NEK1, PSIP1, TNRC18, TMEM203, JAG2, KIF13A, RSL1D1, TNS2, FEZ2, RC3H2, SLC25A4, HNRNPD, HOXA9, NAA25, ARL4A, CYCS, GOLGA8B, COL5A1, OSGIN1, CDKN2AIP, MGST2, TANC1, PITRM1, ZNF852, SOX13, DMXL2, ZNF880, SNX9, GNPDA2, DTNBP1, HSPG2, SORCS1, KNL1, KYNU, SUPT3H, FAM174A, SPPL3, FAM124B, TRIM44, STT3B, ZSWIM8, PPP1R12A, ANAPC10, EIF2AK3, SKIDA1, ZC3H7A, PRICKLE1, RELCH, PGM2, STRN, ERCC4, STRAP, CYP20A1, PRKCH, WNT8A, ELOVL7, MYCT1, TMEM150C, WIPF2, RPUSD3, RUNX2, SEC11C, DNAH7, UGP2, IL17RA, RHOU, LAMB1, TRIOBP, MRPL35, ERVFRD-1, NLN, MRPL19, CEP78, TUBA1C, NAA50, ZBTB11, NEK2, ZNF792, RPS21, IGIP, CIT, KAT6B, PTX3, SPEF2, RNPC3, FMNL3, EPB41L5, MRRF, BACH2, RABEP2, TYRO3, LRRC8D, SMYD5, FOXK1, SLC27A2, MED4, RCSD1, ECHDC3, MIER2, GLIPR1, ARHGAP15, IL27RA, KLC1, KLHL8, BORCS5, HECW2, RBBP5, POLR3E, SERPINH1, KIF13B, ZNF562, STBD1, RELT, NHEJ1, TFPI, PRNP, TRAPPC2, CREBRF, SP100, MSH2, TACO1, NAMPT, MCTP2, SLX4, CCDC12, CDYL2, TBCC, PLA2G6, GON4L, EIF2AK1, GCLC, PLXNA2, FBXW11, PHLPP1, ZNF287, MRPL58, GDAP2, INTS4, HSPA13, XYLB, PPP4R2, SWT1, DAAM1, SLC44A1, ASCC2, POLR2C, MBNL1, NINJ2, QDPR, ARL6, ESCO2, RIOK2, SPOPL, VDAC3, NFATC1, STPG2, NRIP1, MCUR1, LOXL1, RIMKLB, SNX18, PIGV, TNFRSF10A, ARHGAP18, ANTXR2, FBXO22, EXOSC2, NBL1, SULF2, STAU2, WDR45B, TTC1, WNK4, KIDINS220, ZFP69, GPD2, ZEB2, STARD9, PROSER2, UBA2, UMODL1, RGS3, SMURF1, ACACA, STAT1, WHAMM, KCTD4, UCK2, FAHD2B, KRT8, CCDC6, SNRPG, BAZ1A, RPL23, ZNF322, URAD, MRPL42, CLASP1, SMARCA2, DHRS9, USP24, FIGNL1, COTL1, IL15, ADCK2, PLD1, PAQR8, EGR1, TRAPPC6A, RAPGEF6, TIMM23, CDK2AP1, NCOA7, PRDM8, MBOAT1, SLC11A2, MKI67, TNFSF14, GMPR, LPIN2, CUBN, SERINC1, RFC3, GNA13, RNF121, CA8, RFTN1, FNBP1L, ZNF292, AP5Z1, CD55, ZG16B, CCNE1, RNF38, PHF19, RPRD1B, PLA2G4A, PTGR2, UQCRC2, JRKL, TP53BP2, CBLB, TMEM126B, SEC22A, TRAPPC6B, TM2D2, CREB1, EDN1, GLS, LCT, SQLE, LAYN, DLG5, TPD52, ITGA6, QRSL1, NABP1, LNX2, POLK, NEDD9, FBLN5, CRYGS, EOGT, DHRS1, PDE12, SNX3, ACVR2A, KLHL42, RNF130, IRF2, RBM5, PCDHB15, INCENP, FBXW8, ABT1, RAP1A, FRRS1, TBC1D9B, HNRNPDL, PCID2, SLK, KLC4, TANK, SLC45A3, TTC27, CD44, TRAPPC10, GTPBP2, SPG11, ADCY3, ZBTB32, PCDHGA11, ARHGAP31, TESC, SCAF8, ZBTB47, ADGRB1, GOLPH3, ANLN, CHRAC1, TP53I11, DUSP22, NCDN, THRAP3, DCTD, CNOT9, CD109, TWF2, FGD4, HCAR2, TANC2, LNP1, GOLGA8K, PEX7, LRPPRC, OCIAD2, TWSG1, SLC1A4, NAAA, KIF11, SEMA3A, MOB2, MELTF, NCOA3, EREG, CYB5R4, TSHZ1, B3GALNT1, PPP2R5E, DYRK1A, TAX1BP1, ARL5A, DNAJC21, SPTA1, SETD7, PXK, RPA2, OSM, DDX21, ZNF341, MIER1, KLF5, RHOBTB3, ZNF687, GXYLT2, TMEM160, RPE, UFM1, ZNF516, PAPSS2, TSC22D2, PELI2, ZNF518B, BMX, PDE4D, DNTTIP2, LDLRAD4, ZNF658, SSH2, EGR3, LYPLA1, GUCY1A1, LYSMD3, NF2, SLAMF1, CD82, PLEKHM3, HEXA, MNMIP1, CAPN2, PLXNC1, PGM1, CMIP, KLF13, METAP1D, SLC35A5, NAB1, ARID4B, CSF1, NPR2, SND1, FAM241A, NFE2L3, TJP2, TPR, IFT38, CXXC1, WDR19, PTPN13, LRP12, RNF7, SGMS1, PSPC1, SLC7A6OS, RLF, TRIP4, PSTPIP2, TM9SF2, ZFYVE19, CLEC7A, ZNF789, MSRB3, TTC3, BCLAF1, AVL9, FHIT, MNAT1, TMED4, ATR, REV3L, TGIF1, GLRX, FOXO1, CNST, CEP170, TLE4, TLR6, CHORDC1, ABHD10, SUOX, DEPTOR, SPINT1, MTCH1, ZC3HC1, PPP1R15B, GOLM1, UBQLN1, UBE2E2, FLT3, TRIP11, AGO2, SLC40A1, MRPL30, CMPK2, PJA2, TNFSF13B, TBC1D32, BCO2, TTC8, CD83, VCAN, YTHDC2, CDC23, EPB41L2, PPA2, HS6ST1, SPP1, PRKACA, PPIP5K2, KY, TMEM168, ECHDC2, IRF8, ARHGAP26, ACSL3, PDE4B, DAPK1, PLEKHG6, NFU1, ATP8A1, NFIC, ITGA11, ERAP1, PIGC, ELF2, CP, SLC9A9, PARP8, RPIA, SMURF2, SRFBP1, CELF1, RNF11, SSX2IP, C1orf21, EXTL3, CD2AP, ACTN1, SIPA1L1, QSOX1, CHD9, NBN, ZFAND2A, BTBD3, ZNF639, KANK1, SH3RF3, MGAT5, PPTC7, FAM117B, SKI, ARHGAP21, CREB5, UBIAD1, PRRC1, TMEM217, MTAP, SACM1L, ABR, SUSD6, TVP23A, RAF1, PDGFA, SSR3, SCYL3, SLC38A4, THSD1, VAPA, MAU2, ACP5, XAF1, ZNF22, MFGE8, ITGA9, SUB1, GNB5, ARL15, QTMAN, SC5D, SRPK2, MIEF1, LRBA, CSNK2A1, CDK19, ZNF148, TG, ZNF813, CASZ1, TMOD3, BRAF, RBBP8, RPS6KL1, LETMD1, MYO5C, TBK1, IRX3, TTC21B, MFN2, GALK2, DHTKD1, RNF220, DUSP19, MRPS28, HACD1, PICALM, ABHD12, GINM1, SASS6, GSTM4, RPL37, SLC8A3, R3HCC1, BCL2, LRPAP1, TMPO, YIPF4, RUFY1, CAPN7, BRCA2, YIPF1, ILK, RPS3A, NLK, CUL3, TSLIG3B, PTPN12, RPF2, RBPJ, KIAA1549, CCNG1, CYSLTR2, BICD1, RAP2B, ZDHHC8, REV1, VAMP5, DESI2, ARHGAP12, KRTCAP2, EGLN1, SELPLG, TSPAN9, IRS2, DNAJC13, XIAP, NOXRED1, ZNF503, TTLL5, TMEM231, WDR70, RB1CC1, RABGAP1L, UXS1, ZBTB24, KLHL36, MKNK2, UBTD1, TAOK3, AREG, SUMF1, IKZF5, FOXP1, UMAD1, TBCK, COG6, CAPZA2, HOXA6, RASSF3, STAT3, JADE1, FOXJ3, PCIF1, SCAND1, PSMD2, CARD8, FAM184B, RAB40B, N4BP1, ANO10, SNRNP48, GALNT1, PCBP3, EEF2, MSN, TRAF3, HLA-DRB5, MPV17, ZNF654, RGMA, STAT5B, TRIM56, PSD3, ARHGEF3, PTGS1, BLZF1, GTF2F2, CTSW, RALGAPA2, TCF12, IL2RA, MRPS31, TPRN, BMP2K, ARL11, TBC1D16, NIT2, ALDH1A1, ZC3HAV1, STX4, OSBPL8, TSKS, POGZ, GGNBP2, ZNF318, C2CD5, ZBTB20, WIPI1, RAB28, CMYA5, SLC8A1, DLC1, UBE2Q2, CDC37L1, GNG2, SEMA4F, PSMD13, MS4A6A, KLF9, ZNRF1, DGAT2, SINHCAF, THUMPD3, DOCK4, TDG, NEK7, DOCK1, EMB, KIT, NCF2, DNTTIP1, G2E3, WTAP, RFX5, PGAM1, FBXL17, TTC17, SLC25A39, ZCCHC4, DRAM1, BCL10, TMEM154, TRIB1, MAML3, TMCC2, CPEB3, DPP4, STRIP2, JAK1, CDC7, CBX3, PEX3, CD69, DENND5A, UBA3, SGK1, SEC22C, RASGRP3, STIM1, CCDC82, LPP, RTN4, ARMH3, PDSS1, SAMD4A, RNF13, STRBP, DNM1L, ATAD2, TMEM65, EPS15, XPA, DGKD, MICAL2, IGSF8, PFDN4, PTPRF, CALM2, MEIS1, SLC1A3, KLF2, PIK3R1, NRP2, CITED4, NUP43, MYH15, NEDD4, TFCP2L1, SPSB2, C14orf93, GOLGA8R, POMGNT2, SARDH, APBB2, PTER, P2RY14, PHLDB2, ITPR2, DIRAS1, TTC7B, RGS2, PLEKHF2, TNFRSF21, TBX19, IPPK, RRAGC, TSPYL4, DDX17, CASKIN2, KLF6, SPRY1, ZBTB41, FUT8, ZNF611, CDKL1, TRMT10B, SCML4, PLCB1, CUL5, TNFRSF9, CAPRIN1, ZNF19, SERPINB1, C1GALT1, MRPS9, TXNL4B, ZFP36L1, TRMT61A, PIM1, METTL2B, ATRX, CTNND1, YES1, HPGD, AUH, FDX1, PPP3CA, MYRIP, ITFG1, DNAJC19, ST8SIA6, TMSB10, CDKN1B, RFT1, TRERF1, RHOBTB1, TSC22D1, GLRX3, NDUFAF2, SPAG1, GNAI1, ARL13B, NRBF2, COX4I1, FAM107B, EDEM1, UTY, SLC25A53, TAF11, PTPRN2, MUL1, TES, CIAO1, SHOC1, ANAPC5, MSMO1, AP4E1, SFSWAP, USP21, VPS13B, RPP25, WDR41, SLC48A1, ANK3, LATS1, C11orf24, AMD1, LIN7C, ZC3H12C, MIA3, INPP4B, ABCA1, BRD3, TMEM218, GOLGA4, SIK3, FRS2, RFX2, ITGA4, ABCD3, CLEC2B, IFNAR2, ZBTB43, NSL1, DAG1, MCM4, RDX, DIXDC1
Column: mmc2.xlsx-ITD15UPrelapsevbefore-Motif

Genes (683): HIVEP3, CDPF1, GSE1, COL24A1, MYCBPAP, ITGA2, PREX1, ZC3H4, PRR5, PPP1R2, ELF4, SH2B3, GINS2, TNRC6C, AMZ1, ZC3H7A, KRT73, TNK2, F2RL2, RUNX3, ITGAE, DYM, RGMA, SPG7, TTLL1, TRIM25, ZAP70, NR2F6, NFE2L3, YY1, ATG4A, CCDC18, RAB6B, PIEZO1, ZNF69, RPL22L1, VDAC1, TRIP6, HMGB1, ANO7, RMDN3, SLC9A6, RHOU, FGR, IFNK, NUP214, SPOPL, YWHAZ, ARHGEF17, LSM10, PIM3, INPP5A, GNA12, MCF2L, FAM50B, STRAP, BCL9L, DIP2C, AGPAT4, MAF, CCND3, KLF4, ATP2B4, NOSIP, MYO5A, SPATA24, RPRD1B, SLC75A1, HIPK2, FCN1, SORL1, XPO4, PRDX4, ACAP1, TLE3, OLFML2B, ZNF518B, RPS24, TMEM177, ACTN4, TMEM203, C1orf174, TCIRG1, GADD45A, ARHGEF18, PSD2, NOTCH1, GPR52, DYRK2, PDIA5, SHB, ZNF785, EPAS1, ZNF684, ARFIP1, PPP1R37, LACTB, TSPAN10, SH3BP4, ZNF792, SECTM1, STOML1, CRBN, UBE2F, ID2, RASSF4, MCUR1, VPS13D, RCSD1, KDM5D, KLF2, C1QTNF6, MRPL21, ABHD4, SCML2, NACC2, ACVR1, PTGR2, TBC1D14, MMP2, COL23A1, PFKFB3, GAPT, TDG, SLCO3A1, GPLD1, LUC7L3, PGM2, CYSLTR2, KALRN, RPS6KC1, OLFML2A, TRIM8, HNRNPAB, HSP90AB1, OLA1, SLC43A3, NCOA3, BCOR, PROSER2, KLF11, ENG, MBOAT1, PELI2, ZDHHC14, IKZF1, ZMIZ1, RUVBL1, ZNF148, FUT7, SLC17A9, SYNE2, SPPL2B, FBXL4, KIAA0319L, MED13, KIT, C9orf72, KIF26A, ENGASE, TCFL5, ABCA2, MTFMT, PRKAG2, CHD2, TNS3, CUEDC1, TPRG1L, CCND2, LBR, CLDN5, BCLAF1, LYSMD4, CEL, WDR45B, ETS1, PHF8, TGFBR2, PSMD14, PPAN, THOC1, RPP25, IGF2R, TSHZ1, SULT1A1, PRMT2IP, ABCC1, CCDC9, SLC39A14, GFI1, SPN, SLC12A7, ARL4C, ADRB1, ZBP1, FAM78A, TG, GPR132, STMN1, ABR, TP53INP1, TRAPPC10, PLXNC1, WDR88, CRTAP, EXOG, SEC14L1, CMAS, SEMA7A, RRBP1, ADRA2A, ZFP36L2, RCOR3, TSPO, PYGB, JARID2, SLC45A4, ABO, HSP90B1, HSF5, RAB40B, PRDM8, N4BP2, VCAN, MDN1, SIRT7, ALDH2, SLC25A53, SUMO2, PLEKHO1, STK38L, CTNNA1, TMEM209, PSMD7, PIK3R4, SMAD7, SMARCA2, POLE, POLR2C, SYNJ2, HCCS, IGLL1, TVP23A, NTPCR, ZFP62, STK35, PDE4D, GK5, RBMXL1, CYB5B, ZNF32, EGLN3, IRF8, ALDH1A3, PTP4A3, ZNF678, FAM161A, IGSF6, ADAR, KCNA6, WDFY4, HES1, TIMP2, TMEM92, ARFGAP3, ASAH1, EXTL3, S100B, TACO1, TRAFD1, PRKACA, SFSWAP, PLCB1, ZNF771, GPT2, DGKG, COX4I1, PMEPA1, SHF, RNF144A, PIGU, KLF13, UEVLD, EGFL7, XYLT2, CARD11, AHDC1, TBC1D2B, RAP1GAP2, CDC42BPG, KLF6, RAB7A, SH3PXD2A, SACK1G, RALGAPA2, IRX3, SUSD6, MCFD2, URB2, DCTD, PDE7A, UCHL5, SEC23B, CHSY1, RPS21, TIAL1, SEMA4A, SERBP1, ZFP36, SBF2, CHKA, GAS7, ZBTB24, FCHO1, RYBP, FOSB, TTLL11, ARHGEF6, EBLN2, EIF4E3, KCNJ13, KIAA0930, ZMYM5, TUBB1, BTG3, KNOP1, SPOP, TCTN1, MN1, GPHN, HTRA3, SNED1, SLC35D4, FOXC1, HPSE, SSR3, BHLHE41, DOK3, SEPHS1, DDIT4, LIMD1, CYTL1, BUD13, MED15, ZNF471, LEMD2, SIGLEC15, ATF3, CHADL, ANKRD23, ZFAND2A, SSBP4, CXXC5, PTP4A2, TOB1, DMTN, TNRC18, EML6, ZRANB3, QTGAL, NRXN2, XYLT1, CDKL5, TCP11L2, SPNS3, CD9, KIF27, ZNF485, PTPN12, SH3KBP1, IMP4, ZFHX2, PHYKPL, VMAC, SIL1, SUGP2, GGA2, FIGNL2, ACOT7, PSMD3, ANKRD44, ANKRD42, HEBP1, SPOCK2, PIK3R5, MLLT1, NR4A1, CPPED1, ERGIC1, RPP38, MAD1L1, TNFRSF21, SLC35E2B, SPAG9, ZNF589, SH2D3C, STXBP4, NOD1, SCAF11, PHRF1, ERC1, SELENOO, RTN4, SLC25A32, CPNE2, SCAF8, CXCL3, UBE2Z, BMP1, PSMC1, SYPL1, P2RX4, PTPN14, ZNF341, RNF44, MCC, NPHP4, PPIF, MLKL, SORBS3, SELL, RPS6KA4, UBE2V1, REV1, TMEM160, RNF38, CNR2, TUG1, ING5, USP5, DACH1, EFCAB5, CYTIP, PDE4B, SPNS2, SPI1, TM9SF3, TFB1M, CD99L2, SAR1A, MED10, DGKA, TYRO3, MGAT1, TESC, TMSB4X, INTS1, PLEKHA6, PIK3C2B, LSP1, VASH2, KIF23, DAPK1, CACNA2D4, RAB37, KATNB1, CEP78, EMB, LARP4B, TBXA2R, DAP, MON2, MAN2A2, UBE2E1, ACSF3, IPO5, TXNL4B, RNPEPL1, MGMT, TNNI2, NGRN, TRMU, MTSS1, ZBTB42, LDB1, ITFG2, CXCR6, IDNK, CLEC3B, SYTL1, BCL11A, YTHDC2, CSF3R, CWC22, TRPM2, CYB561, PFDN4, TNFRSF1A, SYTL4, MICAL2, RREB1, CBFA2T3, TRIM73, MTOR, PLXND1, CDH5, OSBPL5, LOXL4, HCK, MEX3C, TNFRSF8, ZNF624, MAP3K8, ZZZ3, RASA3, RNF8, ZNF664, MTHFSD, SAP18, ANO2, NINJ2, TM2D3, ZFAT, TBL1X, RNF135, ZBTB7A, FNDC3B, GSS, SPEG, TRERF1, TARBP1, SKP2, FOSL2, LRRC27, EVL, ORC2, PTTG1, FIGNL1, VEZF1, MLYCD, PLA2G6, NFYB, IRF5, ENY2, KDM6A, CLK4, VAPA, D2HGDH, PLCL2, SNX8, COBLL1, PLEKHG6, EMP1, ZNF839, PRKCE, HLX, RNF19A, CTSD, ATP8B1, RPLP1, PRSS57, ALOX5AP, MAMDC2, TOR4A, BPHL, USP36, OPALIN, RHOB, PARVG, RPS19BP1, HDAC4, ZNF502, NYNRIN, TTC24, SKI, INPP4A, DHCR24, WTAP, IFI6, RPS6KA2, LIG1, BEND3, EXOC2, SULF2, MED9, RDX, RPS15A, GIMAP8, ARFGEF2, PYGM, DGKD, LRG1, IDI1, NBPF8, GPR68, MYSM1, LATS2, ZNF619, BEND5, SLC4A8, PRUNE2, UAP1L1, THBS1, CXCR4, TSR1, SPRY2, ASH1L, KCNN4, ATG2B, BCL7A, ELN, ZNF577, EIF3G, SLC37A2, ADK, CAND1, CTDP1, GCSAML, CNKSR3, PTBP2, OAT, PRDM15, LTA4H, SLC16A3, TOLLIP, FAF1, SPDYE3, TRAPPC9, TOP2A, CLDN15, ZNF175, TRIM62, E2F3, NEK6, ZNF747, SNRNP48, STAU2, SLC35E3, NAIF1, CLNK, LAMA3, SRGAP1, SRSF1, ETS2, RAB11FIP1, NCOR2, RARG, COG1, APLF, VTI1B, MCM6, RPTOR, MAPKAP1, TMSB10, POLR1A, STK24, GRIFIN, FOXRED1, ST3GAL1, WDR48, SH3BP1, PROK2, HEMGN, CLCN7, TMEM127, ZDHHC9, MBP, ZACN, DOK2, MPZ, SPON2, ARSB, RGS10, ZNF500, SERHL2, VPS11, SCO1, AMN1, QKI, ABTB2, GRAMD4, SUMO4, DNAJB12, ACP5, SBF1, GPR17, RAB20, BICD2, AIFM1, RASA2, KCNAB2, SLC25A19, UMODL1
Column: mmc2.xlsx-ITD15relapsevbeforeLOST-Motif

Genes (389): CRISPLD2, RANBP9, ARK2C, RIN2, GATAD2A, CAPRIN1, BCL2, ATP8B1, CCNG2, VAPA, CCNB1, FAM168A, ZFAND5, UBAP2L, ARHGEF7, TMEM67, PSMD14, TCTN3, ZFAND4, SRPK2, ERCC5, KMT5B, TM9SF3, DAG1, SLC45A3, HHAT, UTP3, TMEM50A, CFAP126, WDR3, SIGIRR, NDFIP2, KIF3C, RREB1, DDX52, TSTD2, SIAE, CBLB, EIF2AK1, OTULIN, LRRC23, INPP4A, ITGAV, CYP2S1, KANK1, PCBP1, PRKCI, WDSUB1, COMMD2, FAR2, PRDM8, TNC, SDHAF3, PROSER1, TACR1, CDS2, CD164, PRKX, GPR137B, TAB2, TTC27, AQR, MCTP1, BBS10, WASF1, ECT2, XRN2, SIPA1L1, ZRANB1, IMPA1, ASB3, RRAGB, DOP1A, ZNF280C, NABP1, SAP30, MBIP, NRF1, UCHL3, GPR135, GK3, GSTM4, ZDHHC17, FBXO10, ECD, GAS2L3, SLC35F5, AOAH, GSTP1, ZNF318, S100A10, B4GALT5, HADH, CWC27, SCFD2, TPP2, DNAJC7, TTLL11, SLC8A1, GPATCH8, CEP78, MTSS1, EFR3A, CD83, HIPK3, ATF1, SGK1, TFB1M, CNP, CYB5B, NT5DC3, PJA1, FILIP1L, PHACTR2, TBL1X, EPGN, STK38L, RABL3, IRAK1BP1, HS3ST3B1, INPP4B, DNAJC19, GPR171, PRIM1, CRYBB1, MYSM1, PSME4, TRPS1, RAP1GDS1, MAP4K5, AMOTL1, SRFBP1, FYN, STAMBP, RUNX2, ELOVL7, VPS54, PLA2G4A, TESC, AUTS2, ARMCX4, AKT3, CRYBG3, HK1, PXYLP1, EIF4G3, ADGRA3, DUSP10, RAB18, COMMD1, ATPAF1, LRRC8B, FOXC1, MTCL1, SUGT1, URAD, FAM241A, GALNT10, LRATD1, GDF15, TMEM248, MEIS1, COP1, GCSAML, SHH, ARL6IP6, KDM4C, HECTD1, AGA, CCND2, LIFR, NT5M, ZNF397, GXYLT1, SLMAP, PPM1D, SND1, RUFY3, DCHS2, STK17A, PIEZO2, TMX1, FAM124B, ALCAM, NBEA, HK2, DYNC1I2, NTAN1, CDK14, TRAPPC9, SPRY2, SNRPB2, MED9, PHACTR1, B4GALT7, DST, CC2D2A, MED7, SMIM18, KCNH3, CCDC3, MAP2K1, ITM2A, HDDC2, RAB3C, RAB11A, AEBP2, PNMA1, RMDN1, ATG5, RUSC2, NR1D2, PAG1, STX3, CNOT6L, TMX3, RFX3, FAM174A, SPEF2, POLQ, RIN3, VPS41, LNX2, PTRHD1, TMF1, SLC35E3, CCR7, SELL, MTMR7, ZNF185, PGGT1B, NMT1, ANGPT1, PDE12, MAPK9, RAC1, GNAL, LRRC63, FMNL2, JRKL, RPL24, CWC15, LTN1, FAM171A1, ZNF804A, RCBTB1, TGFBR3, CSF1R, SLC25A51, TSNAX, TMEM144, ZCCHC2, EDIL3, NDUFC1, NOG, LTA4H, TIRAP, TRIP12, RELT, RBM26, ARID5B, MTF2, WASL, STRN, TANC2, SELP, LRP12, RASSF3, ATXN2, TRIM62, COPS7B, PRKCE, NTN1, USP10, EEIG2, MAP4K4, PNRC1, RFC1, IKZF1, ZC3H11B, GORASP2, EPDR1, TRUB1, RPS6KA5, TTC24, LCLAT1, NDUFAF4, NCOR2, PGM1, SESN1, CHD9, RPL17, SETDB2, BACH1, REPS1, SP100, IRF2, NEK1, PRPS2, CD160, ALG10B, PJA2, ACSL3, ASH2L, TAB3, ANP32A, LSM8, ETV6, USP45, PDE4D, AKAP13, TRAF4, RHOU, TESPA1, RASSF2, HERC2, RBM23, PGM3, ANKH, PKIG, MTDH, MNMIP1, LTBP1, CCDC30, HTATSF1, EDEM3, DCAKD, PHKB, LYSMD3, TMEM266, MICAL2, SDHAF2, LDLRAD4, TCTN1, CDH2, PPDPF, ARFIP1, TRANK1, FOXF2, GFI1, PDE1B, CLIC4, FUNDC1, TAOK1, RAB33A, DENND6A, KDSR, MTERF4, ST18, CNTLN, GCNT2, MNDA, CBR4, JAK2, ARL4A, INSIG2, APOL3, CD84, CUL1, HMGCS1, DLAT, ARLN, EIF2D, TADA1, DUSP4, MYLK4, ATXN1, HINT1, DSCC1, PYGB, CDK17, FER, KLF6, NETO2, STS, NR4A2, CEP63, BLMH, CPQ, RYBP, CYSTM1, ZBTB1, PRIM2, SLC35F2, KLF9, PPP4R2, BCAT1, NOTCH2, PLCL1
Column: mmc2.xlsx-ITD17UPrelapsevbefore-Motif

Genes (93): CTNNB1, PHLDA3, ATP6AP2, PXYLP1, TET2, MOK, COMT, TRIM68, PLCG1, GAPVD1, LNX1, NCDN, PDE4D, TMEM52B, VAC14, CIITA, ASPHD2, GOLPH3, PRR14L, ABCC4, FNDC3A, SPECC1L, PPIF, DUSP10, CARD11, HP, GRB10, LBH, TMEM63A, CDK7, FHL1, MAPRE2, UMODL1, CDK1, PTDSS1, RDH11, TASP1, MDM2, ANKRD61, DAP, TTI2, MYCBP2, GRPEL2, TNFSF14, FAM193A, TXNRD3, SMAD6, TRIB1, PSMA6, MITF, CYCS, GSDMB, TNS1, CYFIP1, DMXL2, MTSS2, ZNF474, CAPN7, RASGEF1A, CAPN12, SMAD7, SESN3, TP53INP2, SFXN4, STOM, IRF8, ZBTB24, PAWR, MKI67, POLR3G, EIF3D, GPBP1, CXCL8, PIP5K1C, TTC7B, OXNAD1, NOTCH1, VGLL4, PWWP2B, ATP7B, VEZF1, USP10, RANBP9, SYF2, NBPF8, FSCN1, RAI1, MAGEF1, VSTM4, UBE2N, POMP, SPTBN1, USP7
Column: mmc2.xlsx-ITD17LOSTrelapsevBefore-Motif

Genes (478): MORN4, MAD2L1, ARVCF, RAD51, ESPL1, COPZ2, GPR34, IFITM3, MELK, CTSG, CLEC12B, RHOU, PKMYT1, RNF207, CXCR4, IPO4, DAPK2, RAB3C, CDH2, RUBCNL, CDKN2C, CCDC80, COL23A1, MAP1LC3A, TMEM120A, UGT2A1, TECR, LDLRAD3, AK5, H3C1, RASAL2, NEK2, MYADM, ORMDL2, CAV2, GDF15, PELI1, DEPDC1, NPL, C1orf122, GNAL, HOXB2, TAS1R3, BSN, C17orf107, RHPN1, SPATA31G1, GAS2, NPIPA7, BDNF, MICALL2, LY96, FAM89A, EDN1, BIRC5, FOSB, MYBL2, AKR7L, SLC9A3, SLIT2, HSF4, GABARAPL1, H3C3, IL1RN, PHLDA1, FCGR3A, FLT1, MCC, IL2RA, TNFRSF10C, MCAT, TMEM225B, C1orf162, SELP, DDX43, SAMD15, GPBAR1, MT2A, SLFN5, C16orf86, IL1R1, LACTB2, CEP55, B4GAT1, CA14, TNFSF14, CXCL2, FBXO43, NR4A2, ARL4A, APOBEC3H, HTRA3, JPH4, MPO, FAM131B, ABHD8, SLC6A8, TM4SF1, EGR2, METRN, MS4A6A, NOCT, DPM3, MAP3K15, CPB2, MRC2, ZNF77, PLK1, FAM229A, HOXA1, MDK, SNTB2, BCO2, COL5A2, ME1, SEMA3A, NDFIP2, GOLGA8K, CARHSP1, PLEKHF1, FCGR1A, VEGFA, MMP25, C1orf198, HSD11B2, DMWD, BATF2, LDHD, SPACA6, LDLRAD2, KCNJ5, HJURP, IL15RA, YBX3, SULT1C4, KIF15, PLB1, PXYLP1, ZFP36, EBF4, LRP1, SLC8B1, H2AC13, CSGALNACT1, KCTD1, LDLR, UBTD1, CSMD3, TNNT1, NOXRED1, GTSE1, NR1D1, CDC6, PRRG2, MFAP4, CLMB, NCAPH, NPW, E2F2, MS4A4A, SERPINH1, IL40, LILRB3, BHLHE41, USH2A, PGBDF, HCK, CSF1, SLAMF6, FUOM, DHRS9, TGM2, PI15, CEBPD, ADPRHL1, MIP, KRT18, PIEZO2, ABHD15, MT-ND3, NOP16, STOML3, ZNF165, CENPH, SDCBP2, SMCO4, FOS, IL13RA1, PTTG1, DNASE1L3, ETV4, SLAMF1, RNASE2, COL8A2, DCBLD1, LETM2, UBE2T, BAMBI, CPHXL2, TMEM106C, CCN3, LRP3, H3C13, RTKN2, TTC29, FAM234B, SENP8, IGFBP6, CENPM, FBXL6, PALM, FNDC10, CCDC3, NKX2-3, PROS1, HILPDA, A1BG, DRC12, NETO2, RRM2, NDC80, CXCL3, HECW2, DTX4, ASF1B, TEN1, DPF1, BLOC1S4, TPBG, LGALS12, CDCA8, NUF2, ESCO2, CIB2, CA2, OLFML2B, TMT1B, OASL, TROAP, ZNF503, C1QA, TMSB4Y, PYCR1, CARD9, GPR61, IQGAP3, TCN2, RAPGEF5, TK1, OR2AG1, CD163, GRN, GPS2, DDIT3, IFIT2, GNAI1, IFI6, PIWIL2, ADCY5, PLEKHH1, CDCA2, CCNA2, B3GNT7, MT-ATP8, PCSK6, TOP3B, MORN3, TMEM150C, HSD3B7, SNAI3, CDC45, LTK, SEMA4C, GINS4, PCDHGA11, NXF3, H2BC17, CSKMT, AMACR, TMEM176A, GIMAP4, SP140, SLC2A14, ZNF821, FGFR3, HOXA6, PROX2, FBLN5, DEPP1, IL17D, MT1E, EGR1, MCF2L, FBN2, GAS2L1, GLI1, TMEM176B, PPFIA3, ADRB1, LRG1, SLC25A4, WFDC1, MARCKSL1, SLC44A3, CCDC150, ADGRV1, VSIG10L, CATSPERH, PCDHGB3, APOA1, OR2AE1, URAD, CCNB1, GPX3, MRPS24, LRTM3, SMIM5, DUSP7, RXFP1, IL10RA, HS3ST3B1, UCN, P3H3, CLIC5, IL17RA, KRT2, H2BC21, ERCC6L, CAVIN2, PKD1L3, FAM186A, JMY, DDX3Y, FAM184B, LRRD1, NR3C2, FGFR1, HMOX1, PSD, TOGARAM2, MIEF2, ABHD14A, SHCBP1, TNFRSF12A, ZSWIM5, SAPCD2, ABCG8, FER1L6, ANLN, FANCE, SNX22, ADGRA2, RWDD2A, CPNE5, CCNB2, STAC3, CLU, SCARA3, DNAI7, TTC39A, ILK, FUZ, HOMER1, MZB1, ALKAL2, LRRC20, NID2, TDRD9, VIM, IL18RAP, APOE, SPC24, TMEM63B, DLGAP5, ARL4D, AURKC, CEBPB, SKIDA1, DUSP2, H2AC7, TMEM81, KIF23, IL17RC, AQP3, PPP1R35, TPX2, PIK3IP1, ZG16B, E2F7, CD80, TYRO3, TMIGD3, HESX1, H1-6, NRP1, FZD7, MAP3K6, PBK, ALCAM, ARSG, H3C2, TPST1, MED18, MAF, CMYA5, APOBEC3B, IGF2BP3, MPEG1, RBM20, RSPH9, ADARB2, KCP, PODXL2, KCNK7, IFITM1, NR1I3, AFF2, SDR39U1, NOP2, GLRB, H2AC11, H2AX, TMEM121B, KIF20A, TEAD3, C5AR1, ADAP2, SLCO2A1, AIM2, SMARCD3, DYNC2I2, SRGAP2B, CCNF, C11orf96, SCN11A, HAL, GADD45B, USP44, H2BC11, AMN1, CD2, PIM2, SOX13, AURKB, CDKN3, LPO, LAMA3, TSNAXIP1, PRX, KRT8, NXN, AMN, ZAR1L, TEDC2, RIMKLA, SOCS1, ZFYVE28, PTP4A1, LMOD3, FOSL1, IHO1, STAB2, MUTYH, FBXO10, IL23A, SLC35F2, SOCS3, F3, FEZ1, DNAJC12, TMEM92, MMP7, ANKRD42, TOP2A, LTBP1, BORCS6, PIPOX, PTGR1
Column: mmc3.xlsx-Gene_lists-Primary_cell_FLT3i_relapse_samples

Genes (291): CYRIA, SYT2, COIL, NUTM2A, ADORA2A, EPGN, RGS20, ABCC11, LRRC28, FCSK, MFSD6, TSPAN7, NAMPT, SGPP2, NDUFV2, GK3, TOLLIP, FCN3, DOC2A, PSD3, PLET1, GCNT7, MLANA, GPR152, EFNB1, MSTN, HSD17B13, FAM217A, NR4A3, GOLGA8R, KCNC1, FCGR2B, ATP10B, CCDC188, FAM110A, PDCD2L, CHRNB2, NUDT7, ACTR2, HHLA2, SACK1A, LASP1NB, WHRN, RNF138, POMP, MYH15, CC2D2A, HARBI1, TAF1B, MAD1L1, GNPDA1, PDK1, CASS4, SIAH1, SLC9A5, UGT2B11, SYCP2, TAF1D, VNN2, EEF2KMT, COL6A6, AGMAT, PMAIP1, ODAD4, TTC16, TSPAN13, ANKUB1, TIGD3, LRRC4, LTBP2, FHDC1, APOL4, GYG2, MS4A1, NDUFA11, ANKDD1A, OR10AC1, UBE2E2, GRIFIN, CSMD1, RGL4, BTLA, CUEDC1, TNC, EPHB2, TNFSF8, CLDND1, CCDC85C, MAST1, AOC2, KLF6, CAPN15, ARMC12, OPHN1, DYNLT5, PTPRO, GREB1, TRMT61A, NUBP2, LRFN3, SMAD7, CAMK1, ILDR2, CD300C, ATF3, BCKDHA, FLRT1, SLC7A11, HSF2, IL20RB, WNT8B, PCDHGC3, SRD5A1, IER3IP1, CYP27B1, GRIK1, TAX1BP3, C7orf25, THSD1, RASGEF1B, TMEM236, CHRM5, LPAR6, GGN, GHRL, FAM194C, MBLAC1, PDZD9, B9D1, FCGR2A, SSC4D, ELFN2, SLC1A2, HRH4, LRRN2, RAVER1, CLEC1B, CAPNS2, TMPRSS5, PGCKA1, KLHL29, PRSS36, LEAP2, TBPL1, ADM5, CTSH, AZIN2, NRXN2, TMEM45B, MAP1B, LZTS3, PTK6, TFPI, FAM20A, KCNIP4, SPTBN2, MYPOP, ANKRD31, PKIB, GREB1L, MTMR7, TAX1BP1, MTFP1, CCR9, KLHL27, COL4A4, CAMKMT, CLDN5, TBC1D30, HEG1, CABP4, OMD, IGLL1, C1QTNF4, LYRM9, VNN1, ENC1, CEP70, SLC5A9, CD69, CD160, CHAC2, RGS9BP, CXCL8, RGPD2, B3GNT4, KLHL10, LPAR4, RPS16, XYLB, MEGF10, SLC4A5, SCNN1D, MTCP1, GPM6B, HSP90AA1, PDE8B, SPATC1, RAB11FIP4, P2RY13, CMTM2, SERPIND1, PXT1, DYNLL2, JAZF1, GRTP1, NDUFS7, XRCC3, ZNF57, CDKN2A, KCND3, C1QL3, ALDH8A1, MEF2C, ZNF410, NME2, NCF1, CD6, HK3, SMN2, CD70, SPDYA, ARHGAP19, CTSK, PTGS1, ISG20, LNX1, NR4A1, ATP9A, PLD6, CHAC1, TIGIT, CERKL, LMTK3, TSSK6, IFRD1, GMFB, EID3, PLBD1, CACNB4, DCUN1D5, GNG10, HSPA5, SGIP1, CRYBB1, MX1, CCDC38, AVPR1B, ASPN, MORF4L1, TP53I11, NNAT, CD226, ESYT3, LY86, IPCEF1, RHOH, SLC14A1, NBPF20, DYNC2H1, LOXHD1, BEGAIN, HHIP, RCAN3, CCL1, MAMLD1, SCNN1A, ZGPAT, SHISA2, IGSF6, OMG, CAMP, KCNJ1, MNS1, SHROOM3, SPAG6, RUMY4, PLEKHG3, ZMPSTE24, DCAF4L1, TSPAN16, LY9, CAGE1, GPC6, IFNK, MED4, CREB5, MITF, USP16, CASTOR1, PPP1CB
Column: mmc3.xlsx-Gene_lists-Unnamed_2

Genes (89): MCC, DHRS9, CEBPD, IL10RA, VIM, HS3ST3B1, TMEM63B, CD2, FOSB, NOP16, CDC6, DNASE1L3, CTSG, MELK, ALCAM, LRRC20, TNFSF14, ZFP36, MPO, KCTD1, CPNE5, MMP7, SOCS1, MPEG1, RNASE2, FEZ1, MCAT, EGR2, CXCR4, SRGAP2B, PTGR1, MICALL2, DMWD, TEAD3, MYADM, TGM2, IL17RA, CDH2, UBE2T, RIMKLA, RAB3C, TDRD9, SNTB2, NKX2-3, GADD45B, LMOD3, NPL, MRC2, ZFYVE28, GABARAPL1, IPO4, MAF, DUSP2, HTRA3, ZNF77, HOMER1, KRT8, F3, OLFML2B, SNX22, ADRB1, HECW2, SLC44A3, RHOU, PTP4A1, WFDC1, TCN2, CSMD3, EDN1, TPST1, DUSP7, TOP2A, SLIT2, NPIPA7, CSF1, GPX3, SOCS3, CSGALNACT1, MORN3, FOS, FLT1, RXFP1, SLC25A4, LDLRAD2, GDF15, AK5, PHLDA1, ARSG, ME1
Column: mmc3.xlsx-Gene_lists-Unnamed_4

Genes (138): RTKN2, CD2, SMCO4, GADD45B, NCAPH, SDCBP2, TNFSF14, SOCS1, SDR39U1, LTK, TTC39A, GRN, DUSP2, PLK1, MT2A, MCC, PTTG1, MPEG1, FBLN5, DHRS9, LRRC20, PROS1, CLU, HTRA3, VIM, TCN2, IL15RA, NOXRED1, ARSG, RAB3C, CCNB2, EGR2, ADRB1, CXCL3, NID2, TMEM120A, F3, CEBPD, FOSB, DDIT3, MCAT, CSF1, USP44, SNX22, HOXA6, GPBAR1, PELI1, ANLN, KRT8, NETO2, TTC29, LY96, UBTD1, CPB2, MELK, NPIPA7, MZB1, STAC3, MS4A4A, IL18RAP, SLC35F2, IL1R1, LTBP1, HMOX1, DAPK2, AFF2, TMT1B, SOCS3, ZNF165, CXCR4, IL10RA, AIM2, ANKRD42, RBM20, KIF23, LAMA3, TM4SF1, SOX13, FOSL1, ARL4A, CSMD3, FER1L6, PHLDA1, FCGR1A, ZFYVE28, PIK3IP1, SKIDA1, C5AR1, CENPH, GNAL, RIMKLA, MORN3, CPNE5, BAMBI, FOS, PXYLP1, CDH2, NPL, APOBEC3H, MMP7, LDLR, MUTYH, AQP3, AMACR, LRP3, MDK, RRM2, GPR34, HECW2, NKX2-3, RHOU, URAD, ZNF77, TOP2A, FGFR1, GDF15, NOCT, KCTD1, IL1RN, MS4A6A, CCDC80, SRGAP2B, FLT1, E2F2, EDN1, IGFBP6, APOBEC3B, MARCKSL1, TMEM63B, MAF, TECR, GABARAPL1, RXFP1, ZNF503, AMN1, TYRO3, SLC25A4, ZFP36
Column: mmc3.xlsx-Gene_lists-Unnamed_6

Genes (63): MAD1L1, RHOH, MED4, ATF3, CUEDC1, PLD6, HRH4, HSPA5, GNPDA1, XYLB, SGPP2, CLDND1, ACTR2, GRIK1, COIL, PDK1, HHIP, LTBP2, PMAIP1, EFNB1, AVPR1B, CD69, CASS4, CD300C, TSPAN7, TNC, TP53I11, ANKDD1A, SPDYA, PTGS1, OPHN1, RAVER1, SPTBN2, MEF2C, MFSD6, NAMPT, CACNB4, CREB5, SMAD7, PPP1CB, TFPI, TAF1B, SLC14A1, IFRD1, RGPD2, MAP1B, TSPAN13, LPAR6, TIGD3, KLF6, SLC7A11, PSD3, NRXN2, ISG20, LNX1, MLANA, NUTM2A, POMP, P2RY13, NDUFV2, TAX1BP1, CCL1, GMFB
Column: mmc3.xlsx-Gene_lists-Unnamed_8

Genes (49): CAMP, TSPAN13, NAMPT, NUDT7, LASP1NB, CCL1, MED4, GCNT7, KLF6, CLDN5, IPCEF1, HK3, CXCL8, NCF1, PSD3, TAX1BP1, PLBD1, NUTM2A, TIGD3, LNX1, MAD1L1, SMAD7, GRIK1, POMP, KLHL29, LRFN3, SHISA2, DYNC2H1, USP16, TBC1D30, TSPAN16, TNC, FLRT1, CEP70, GNPDA1, SPATC1, CUEDC1, LY86, SYT2, TFPI, FCGR2B, RAVER1, GHRL, MTMR7, WHRN, MYH15, CSMD1, TAF1B, IGSF6
Column: mmc3.xlsx-Gene_lists-Unnamed_10

Genes (173): LRRC20, UBE2T, CLU, GPX3, SLC35F2, AMN1, GPR34, AMACR, PELI1, MRC2, NKX2-3, C5AR1, LRP3, MAF, TMT1B, ADRB1, MCC, MCAT, RRM2, AFF2, LAMA3, MMP7, SDR39U1, GRN, HMOX1, E2F2, TMEM120A, CPNE5, APOBEC3B, CSMD3, CTSG, FOSL1, CSF1, GPBAR1, HECW2, CCDC80, AQP3, EGR2, IL1R1, IL1RN, CXCL3, CENPH, RXFP1, MS4A4A, TGM2, FCGR1A, TTC39A, ZFYVE28, AK5, FEZ1, SLIT2, SKIDA1, PTGR1, MT2A, HOMER1, TTC29, MELK, NOCT, GABARAPL1, LY96, RAB3C, NOP16, LTBP1, EDN1, CSGALNACT1, UBTD1, SNX22, HOXA6, SLC44A3, DUSP7, MPO, CEBPD, SNTB2, TMEM63B, AIM2, GDF15, IL10RA, FOS, DHRS9, SOX13, TNFSF14, TECR, MZB1, SOCS3, IPO4, MPEG1, LMOD3, RNASE2, DUSP2, SRGAP2B, SMCO4, DAPK2, CPB2, NOXRED1, KIF23, MS4A6A, OLFML2B, SOCS1, MICALL2, RTKN2, SLC25A4, MORN3, NPIPA7, RBM20, MUTYH, ARL4A, IGFBP6, GNAL, MDK, FOSB, RHOU, STAC3, DDIT3, ALCAM, IL18RAP, IL17RA, PIK3IP1, TDRD9, NPL, WFDC1, IL15RA, NID2, USP44, BAMBI, LDLR, MARCKSL1, PLK1, CXCR4, ARSG, TPST1, LTK, ANKRD42, PROS1, FBLN5, TM4SF1, NCAPH, CCNB2, PXYLP1, FLT1, ZNF77, FER1L6, RIMKLA, ZNF165, TYRO3, ANLN, TOP2A, HS3ST3B1, MYADM, ZFP36, URAD, CDH2, TEAD3, LDLRAD2, DNASE1L3, TCN2, DMWD, HTRA3, KRT8, CDC6, APOBEC3H, VIM, SDCBP2, NETO2, PTP4A1, ZNF503, GADD45B, F3, CD2, PHLDA1, PTTG1, KCTD1, ME1, FGFR1
Column: mmc3.xlsx-Gene_lists-Unnamed_12

Paper: PMC11024925 (part 1 of 7)
